Source: Rummagene, which extracts columns of genes from supplementary tables. Genes are given as human symbols even where the study used another organism, and not in the table's order.

Genes (1954): GPM6B ZNF326 MAX DEPTOR ATF7IP CSNK1A1 FAM133B STXBP3 RCOR3 VEZF1 CCP110 TCF25 SIK2 SPIDR AFF1 RASGRP3 TDRD3 FUT8 FAM171A1 GATAD2B DNAJB14 NLK XRN1 SLMAP PSAP HYCC1 FRS2 MRPS5 MTMR10 SDCCAG8 MINDY2 PLEKHB1 DIXDC1 TSC22D1 CCDC7 ARL6IP5 PIBF1 SRRM1 PRH1 MAP3K2 RPL21 THRA DENND5B SIL1 ROCK1 ZFHX4 AASS PRMT2 NXPE3 DLG2 CALM1 CAMTA1 COLGALT2 SF3B1 PDE5A MYO1D TRPS1 CNP CYP27A1 CNOT2 ZNF518A ANK3 RPL18 XPO6 SS18 ASAP1 PDK4 ZNF608 CFL2 SNX27 EEA1 CDK5RAP2 CRYAB USP31 PIK3CA ASCC3 JAM3 DDX17 GRM3 FAM107B CEP97 NEK3 EXOC6B PHF3 VPS8 RFX7 TAFA5 RAB40B FOLH1 TFDP2 FAIM2 ANKRD11 USP9X RALGPS1 KLF7 ZNF407 H3-3B ATP9A YTHDC1 RAB2A LDB3 FARP2 HNRNPR PAPOLA MTUS1 TRPC1 ANKH DNAJC6 SPTBN1 KRIT1 MED27 XPO7 PTPRJ ERC1 ATP2A2 IFIT3 RHOBTB1 BIRC6 TTLL7 VRK2 RICTOR TRAPPC9 PALS1 EVI5 AKAP10 ZNF397 MPC1 SSH2 SLC38A9 ARHGEF2 CHKA RBM26 RPS6KA5 BOK NAP1L4 NR3C1 TMEM14B TPP2 RAB14 PPP6R3 WASHC4 RPL13A CBFB JAKMIP2 TUBA1A PPWD1 MARCKSL1 DNER L3MBTL4 FUBP1 PBX1 SLC44A1 RRBP1 IMMP2L RSBN1L TTC21B TBL1X ARHGEF10 PSME4 PTPRD WDFY3 WAC CTBP2 DENND11 FUT9 BOD1L1 ZHX3 SORT1 KATNBL1 CBR4 PDE7A ATP10B SH3D19 ZFR KIF16B NUDCD3 GPBP1 RALGAPB PHF14 PRP4K ITPKB DPYSL5 RBPJ HNRNPA2B1 DPYD NSRP1 PRRC2B XPA PAFAH1B1 SERINC3 SLC6A1 KIF6 MKRN3 MYRF DOCK9 ERCC6L2 RNF169 APBB1 DYNC1H1 SUGT1 ATP8A1 AAK1 PCDH17 ABCG1 MAP4K5 TMEM117 SGCD TMOD2 EHMT1 SYNJ2 RORA PBX3 GSK3B CDIN1 LUC7L3 FOXP1 RPS15 TSC22D4 FBXL17 KMT5B TJP1 TMCC3 PAXBP1 ELAVL3 QTMAN MAPT PIEZO2 ATP11B FHIT UBE2R2 NPAS3 CAMK2N1 SCD SPECC1L ZNF565 FBXL20 TESK2 POLK VMP1 PIK3R1 ATF7 PHLDB1 MFF PUM3 SMG1 VPS54 TGOLN2 GPHN WDR11 UTY BIN1 CHD6 H2AC6 MRPS31 HIPK2 TRMT11 HIPK3 UBL3 LPAR1 MT-ND2 HDAC4 GREB1L AMER2 VPS13D PNN LYPLAL1 ABCC5 LRIG1 CLMN RAB6A DNAJB2 WWP1 QDPR ACER3 NCOA2 NLGN1 ZNF655 ZBTB44 ADAMTSL3 PCM1 FBXL4 PTK2 WWOX PPP2R5A HSPA2 ATL1 ZC3H6 AGTPBP1 TOB2 SPAG9 MIB1 TTC3 PLD1 MARCHF1 REPS2 ATP1B1 PIK3C3 POGZ MFAP3L COBL RAP1A CD46 TBC1D15 RTN3 PTPN4 FAM124A RPL37A MOG CREBBP FCHO2 APOD AP3B1 MEIS1 WNK1 KIF5C SEPTIN4 TMEFF2 SUPT3H PIK3C2B PHACTR4 SUMF1 FAM120A FOXN3 SLC12A2 LMBRD1 HERC1 SH3TC2 CNTN2 SQSTM1 NRXN3 PNPT1 PPP6R2 CDK6 ATG13 ATXN2 NINJ2 RPL41 KANTR TRIM33 MARCHF7 ANKRD44 SPATA6 TMTC4 RGCC EEPD1 SERPINI1 YWHAZ NLGN4Y ARMH3 APBB2 RPL11 ZMYND11 PHF21A TMEM131 MXI1 PIP4K2A MTCL2 AIG1 FAF1 ERBIN CCSER2 NR1D2 SLC5A11 TPR SOS1 RAB11FIP4 BRWD1 APC PUM2 DST SOBP OCIAD1 SLC7A14 ATP9B FOXK2 KLHL24 ZNF207 KTN1 SEC63 CGGBP1 RB1CC1 AKT3 KDM6A TECPR2 TSEN15 EXOC4 ZFC3H1 SNX6 AFG2A APP PRR5L KNOP1 STARD9 RPLP1 PPP2R2A TMTC2 PDXDC1 FARS2 NUBPL WDR70 JAKMIP3 IL1RAPL1 ZNF704 ZNF24 RSRP1 RPL28 PHYHIPL CHD4 CCNH CCDC88A APPL2 MAL BBX USP47 KLC1 PHC3 ALMS1 CSRP1 CDC42SE2 EID1 CYTH1 ITGA2 CDK19 ARHGAP32 PTPDC1 SON KLHL28 ZDHHC20 GRB10 KMT2C MED13L ZHX2 HNRNPD TASOR ACSL3 DCAF8 PWWP2A YTHDC2 MBOAT2 P2RX7 NCAM2 MAP4K3 KLHDC1 RAPGEF2 THADA NPC1 FOXO3 UBN2 FUS PPP2R3C LDLRAD4 TRPC4AP HNRNPH3 NEK1 ZNF483 FERMT2 ARFGEF1 MTMR7 CUL5 PKD2 C1orf198 PTEN ARHGAP23 COP1 MLLT10 RANBP2 EIF1 ARMCX4 MOBP LARGE1 TTC28 ZCCHC24 PLEKHH1 MED13 BTBD8 KATNIP BTRC ZFYVE16 C1GALT1 GRIA2 PDS5A WDR44 MAN1A2 CLTC DNAAF9 MKLN1 SHTN1 WSB1 PPM1B FGF1 SLC22A23 INSYN2B ANAPC5 HDAC9 TMEM106B HERC2 BRD7 DYNC1LI2 RELCH DNM1L CYLD CDC42BPA CD55 PRKACB SLC35D2 LSAMP LNPEP IRF2 GNAI1 KIZ EFCAB13 SLC30A9 CLCN4 DMD SRGAP1 PIGU PRKN HIVEP2 COMMD1 CPEB3 HIBADH PTPRS ZZZ3 MAP4 NALCN EXOC1 UPF3A PLD5 FRMD5 STAT1 KAZN ATM NT5C2 KCTD8 SMARCA5 ANKRD28 UBR3 MYO5A SETD5 POLA1 DIPK2A CDH13 MACF1 TRAPPC10 TIAL1 BBS9 FAM228B CHD2 CERCAM HOOK3 EMSY HNRNPA3 ATOSA PUM1 CDC73 POU3F3 IL6ST HHIP KIAA1958 EVA1C RAB3GAP1 CPM LRP6 MAPK8IP3 USP14 PJA2 NDUFAF6 PMP22 TTC1 ANXA4 RBM33 MSI2 LCOR NDFIP2 RAB7A PCBP2 OGA ATXN10 GLS OTUD7A DTNB SEM1 AGFG1 DOCK4 CCDC66 SRSF10 SLC22A15 MBNL2 SH3KBP1 AHI1 FMNL2 GSN TBC1D5 CPEB2 SIK3 FER AGAP1 MAP2K4 FXR1 TAOK3 KANSL1 USP54 SRSF5 SH3BP4 ZMYM4 BTAF1 RB1 UBR1 SERINC1 C11orf58 HS3ST5 GNG7 CAST ZSWIM6 BBS2 SLF2 VPS35L INTS6 SLC48A1 OSBPL8 PRPF40A SOS2 SEMA4D SERINC5 SRCIN1 SNRNP70 TTYH2 BTBD7 COG5 ZNF451 KAT2B ARHGEF37 ARFIP1 ZNF609 FEZ1 PPP3CA FOXJ3 PSAT1 HAPLN2 CD81 SCARB2 BCLAF1 COPA DHX15 ITGB8 KPNB1 STK39 ASH1L ANKRD36B UBR2 STARD13 ABCA8 FRMD4B FGFR1OP2 SVEP1 PROX1 DYNLL1 KCNH8 ASB3 KMT2E XPO4 ZNF280D NKAIN2 FOXO1 ATP6V0A1 LAMA2 HMBOX1 CRADD ADGRB3 LRP2 CAMSAP2 ADSS2 CNKSR3 GNAQ FNBP1 NEMF KCNJ2 WIPF1 UVRAG CDC14B HIBCH PLXNB1 FAM222A BTBD3 PTPRA MTDH CPB2 CBLB KIAA1328 LRRFIP2 ST3GAL5 DCUN1D1 HECTD4 GLUL MBTD1 SHC4 UMAD1 LSM14A CDC27 PCMTD2 APBA1 USP24 ARHGAP5 S100B DEK SMG6 GPR137C TMEM245 NF1 SIRT2 MICU1 DNAJC1 BCL2 RAPGEF5 PPIG SETD2 ATRX PPFIBP1 ESRRG ZDHHC11B BPTF CD22 MGA CAPZB CFDP1 TOM1L2 FNIP2 PREPL HNRNPK RSF1 THOC2 CUL3 PTPN13 LIPA TPPP RPS19 RBL2 CARNS1 PDE1A IGF1R LAMP2 MIER1 ZNF493 CLEC16A TAOK1 NT5DC1 MICU2 BDP1 CYRIB NUP210L ZMYND8 UGGT2 TENT2 VPS50 RUFY3 PRNP HP1BP3 TTBK2 NAP1L1 CEP192 ZNF721 USP40 ZNF91 DENND1A RLF ENPP2 CDK17 MBP BCKDHB DHX9 EVI2A ELF1 DLG1 RPAP2 ARL8B ARPP21 WWP2 ADCY5 ROBO1 FNBP4 SETX KLHL4 HSP90AB1 MTSS1 GLTP MLLT3 NCAM1 AKAP11 CHD9 NPEPPS CCDC91 TAPT1 MOB3B ZBTB1 TTLL11 PRKAR2A RTN1 BORCS5 SLAIN1 RNF130 MBNL1 TLE4 RPRD2 SNX13 KIF21A NCOR1 INVS PHACTR3 PTGES3 MAPRE2 TCF4 ITM2B RGL1 SPRED1 CALD1 FANCL KIF3A PLPPR1 TMEM87A TRIM2 LRRC7 TEAD1 SPEN MICAL3 ELP2 VPS13C FA2H GPBP1L1 SEC31A RALGDS ZCCHC7 USP34 ASXL1 FDFT1 RNPC3 ZMAT1 GDAP1 MAP2K5 ANKUB1 CDC42BPB CEP85L CD9 PPP2R2B SGK1 RTTN ARMC8 PCNX1 MT-ATP6 RABEP1 C9orf85 ARMH4 LUC7L2 SEMA6D GARNL3 FRYL RBM25 FAN1 CSDE1 NCOA6 FIGN PACS2 NKX6-2 PTGDS ABHD17B CORO1C CUEDC1 PLP1 SORCS2 ST18 DIP2C OLIG1 RSRC2 TJAP1 STMN4 LONP2 EPC2 PCSK6 MON2 CTTN PHIP KIF1B DUSP16 TBCK ELMO1 RC3H1 CPNE2 ZNF708 REV3L SRPK2 CPOX ELF2 MAT2A PEX5L PLEKHA1 TTLL5 ADNP GCFC2 KANK1 STAG2 IVNS1ABP RO60 SHROOM4 TRIO SKIC3 SGIP1 PPP1R9A EIF3E EIF4G3 KIAA0232 AUTS2 TNPO1 BLTP1 SND1 MDN1 CSNK2A1 RSRC1 KDM5A BTD ARFGEF3 EP400 NFE2L2 PHLPP1 RAD50 FNIP1 PDZD2 YIPF4 OPALIN TRRAP KIDINS220 ULK2 ATP11A PNISR RNASE1 RNF144A SRSF11 MORF4L2 RBMX PRDM2 LRCH3 CBR1 PPP1R12B EIF5 TRIP11 PRKCA HIP1R TUT4 SGMS1 SELENOW RNF220 BCL2L14 YPEL2 TRA2B ZSWIM5 TTC19 UBE4A GOLGA7 NSL1 FTL SHB SHPRH CNTNAP2 RAB11FIP2 MEGF9 SMARCA2 HUWE1 CADM2 NRDC SLC60A2 HBP1 NIPAL3 ANKS1B PCCB NIN RABGEF1 TBC1D22A SBF2 XRN2 CSTPP1 EMC2 CDH19 ZBED5 DDX6 ZNF638 SAMD4B RAF1 ARB2A BACH2 LGR5 ANKHD1 RHBDD1 BCAS3 HDLBP EFHD1 ERBB3 RABGAP1 SEMA6A DYSF FAM168A ZDHHC17 WDFY2 THOC1 RBM5 NFAT5 TRIP12 TMEM260 RERE DTWD1 RAD21 RFX3 MNAT1 RETREG1 PICALM REEP5 SLC4A8 RBBP6 MT-CO3 ACTB GAB2 STX16 EPS15 DAPK2 RNGTT RBM6 GTF2I PCDH10 FCHSD2 GIGYF2 MVB12B ZRANB2 UBA6 TASOR2 PLAAT3 DNAJB6 TRIM59 RFFL KANSL1L ITPK1 MTCH1 EMC10 RASSF4 PPP2R3A MAPK6 CDC42 SMAD4 DDX5 PI4KA UBE4B MPHOSPH8 ZNF33A CANX MDM2 USP33 IQSEC1 CNDP1 SNX30 FBXO7 SEC14L5 BICD1 HBS1L RFTN2 NTM URI1 KMT2A BRAF TNKS ZNF706 VEZT TTC7A ZNF146 SCAF8 INF2 PPFIBP2 COMMD10 CELF1 SLCO1A2 MAP4K4 PLXDC2 UBE2B ZNF536 ZC3H14 TSPAN5 MPDZ CPLANE1 VWA8 DLC1 FAR1 STAG1 SYNRG ACYP2 TMEM135 SNX14 BNIP3L SLC25A27 PDE8A NCBP3 ARHGAP17 KDM4C TF CWC27 UBR5 VPS41 SEMA3B HEATR5A CENPC ZDHHC9 ATG7 RPL10 EPC1 NAV2 DICER1 NUP214 CALM2 DMTF1 ADD1 NDE1 RAB3IP SFMBT2 IRF2BP2 SEL1L LSS TBC1D32 PXK LRRTM3 JMJD1C PPP1R21 DRC8 ACACA PPP1R16B TMBIM6 TRIM9 CDKAL1 NAA16 ANKRD10 UNC5C ANKS1A ADAM22 MGAT5 POC1B SNX1 TBL1XR1 AKAP9 SREBF2 DDHD1 PPFIA2 SMC5 HIP1 RNF38 NFASC TRIM24 LIFR SPPL3 AMD1 AK5 NFIA ITGB1 DNMT3A KIRREL3 PAN3 ANKRD12 TANC2 CLTA KIF1A ZXDC TSGA10 SH3GL3 EHBP1 PBRM1 RAC1 CPD UBXN4 FTCDNL1 NRF1 SLC6A15 RALGAPA1 MAN2A1 HSPA12A CEP170 JUND SLC1A3 PLD3 FBN1 ENOSF1 SMIM14 REV1 CSMD2 SFPQ UBE3A WDR33 SCAF11 PIKFYVE SH3RF1 RPS29 IQCK TFCP2 SPOCK3 HSP90B1 ABI2 CACNA2D1 RPL5 TCP11L2 NBAS ARAP2 GCNT1 MEIS2 APPBP2 CLASP1 SPOCK1 CCNT2 CHCHD3 ATP2C1 NR2C2 FBXO11 NFIC ANKRD13C VAPA ARNT2 TERF2IP TAF15 PER3 NDUFS1 STX7 PRRC2C CDK18 TET2 UBE3C VTI1A COL10A1 CADM1 KAT6B ELL2 PWWP3A SCAPER GATAD1 OSBPL9 HNRNPC NR3C2 MAP7 CREBZF CHN2 CPQ MT-CYB ZNF83 HECTD1 AOPEP SACS LPP GRID2 EZH1 NAA15 FAM53B DPYSL2 PIK3C2A RPRD1A SF1 RNF217 MT-ND3 STOX2 SASH1 ADGRL3 NUFIP2 DAAM2 IKZF2 TBCD SEPTIN2 CLCN3 NEO1 RECK MAML2 CTDSPL2 JAZF1 ELOVL5 SPG11 INPP1 RNF111 MRTFA RASSF2 HDAC8 CERT1 CTNND2 AMBRA1 PTPN11 DOCK1 USP15 SAMD12 GREM1 ZNF37A CMSS1 CRLF3 KLHL3 H3-3A CAMKMT GNB1 ACSL4 SCFD2 CLK1 TMEM98 OGT TUBB4A TULP4 TAF1D KPNA1 KLHL32 VPS13B RAB10 GAB1 WDR59 CAPS2 LPGAT1 DSEL RPTOR EEIG1 PHF20L1 GRID1 RYBP IBTK GALK2 PPA2 ZNF365 GAREM1 HNRNPM PDS5B POU2F1 TOGARAM1 CLIP2 TRIM44 OPA1 PPP1R12A ST6GALNAC3 FAM13B FBXO9 AFDN SEPTIN8 CHORDC1 ADD3 CDS2 ASTN2 RIN2 PTP4A2 NSMCE2 SYT9 NUMA1 ZNF644 WAPL ZSCAN30 KIAA1755 CDC50A DYNC1I1 TCF20 VPS53 SRSF7 PPP1R14A FAM13C UBXN2A PLEKHM3 SARAF GAS7 YLPM1 PHTF2 SENP6 GPATCH8 AFF4 FNDC3A STRN3 U2SURP MAGI1 LRRC4C ZBTB37 USP22 LANCL1 BRD9 NAALADL2 PAK2 ABL1 CCNL1 ARID5B ITCH AUH AK3 MYO18A HNRNPH1 TARS3 CCDC144A MYSM1 C10orf90 MAP3K4 ARIH1 NDUFA10 RAB11A PRRG1 CDKL1 GRIA4 TMEM165 HELZ GPRC5B ZNF652 HEPACAM FAM120B FBXL5 ENPP4 AP1G1 ZNF532 MTURN RAB30 ZNF718 PALM2AKAP2 CEP290 MYCBP2 DOCK5 ATF6 SMARCC1 NDRG1 SLC24A2 ADARB2 RASA2 DIP2B NSD3 ABCA2 BAZ2B ZNF148 SPATS2L NSD1 CREB1 PSIP1 GTF2F2 PPP4R2 RNMT CUX1 DSCAML1 OMG MT-CO2 ARHGAP22 BMERB1 GCLC IWS1 OTUD7B MFSD6 UBQLN1 VAMP2 ATF2 FBXW11 RDX PTCD3 CNTNAP4 ENO4 ARHGAP21 RPS27 STK3 TRPM7 PPP2R5E ACSL1 ANAPC16 KIF2A AGPAT4 PDE1C ACAP2 CCDC82 DOCK3 HERC3 CSPP1 REEP3 UNC79 COL4A5 GSTK1 SMCHD1 ARHGAP35 GOLGA4 NAV1 PLCL1 C2CD5 TMEM59 MTMR2 HMGB1 DDX46 RBFOX2 TACC1 CAPN3 ARHGEF7 TTC14 MAPKAP1 UBE2E3 MARCHF6 TSPAN15 DNM3 YEATS2 SKP1 USO1 USP32 EPB41L2 KIF13B TIAM1 DNHD1 HSP90AA1 UHRF2 NCOR2 TNRC6C IGSF11 SH3GLB1 GNAO1 TP53TG5 AKAP19 FGFR2 DNM2 SVIP CLOCK PRUNE2 KDM2A NASP PCGF5 NFIX TM9SF3 RFC1 TANC1 SRRM2 ATAD2B MAPK8 LRP4 CCNY IQCJ-SCHIP1 POLR2F KIF13A CREB5 WASHC5 ARID1B ATG2B MTFR1 PPP4R3B TMEM123 RABGAP1L BCL2L1 TMCC1 LRPPRC KIAA0319L CLDN11 RNF216 ARIH2 LARS1 PRKCQ RPS6KC1 CRTC3 ZNF292 RUFY2 ALCAM PIAS1 CCSAP LYST KLHL2 ENOX2 OLA1 MICU3 ERI3 DMXL1 CWF19L2 ZEB2 ERMN TIAM2 TMC7 TBC1D12 SLCO3A1 ZDHHC21 SENP7 SLC31A2 CCDC122 SPART WDR20 PREX1 ZNF462 KLF13 SLC11A2 DPP6 NECAB1 TTC17 DYRK1A NFIB STIM2 CORO2B NCOA1 UGT8 ST13 HNRNPDL HERC4 ABHD6 TMEFF1 UBE2E2 KCNJ10 BICRAL LAMP1 TMED10 LIMCH1 PRKD1 CYP7B1 TBCA TFEB LTN1 FBXL7 INSR RASGRF2 ERBB4 PTMA TRA2A ALG13 PCDH9 DIS3L2 LRBA MAN2A2 JAK1 AKAP6 FTH1 TLK2 ENDOD1 PIK3CB C12orf76 NOVA1 RAD51B SECISBP2 SH3PXD2B ITFG1 ZNF248 AGO2 GOLGB1 IFT80 MT-ND4 TJP2 EEF1A1 CDYL PTBP2 SNX9 CAMK2D RTN4 HSD17B4 PLPP3 TTL MTERF1 NFKB1 ARID4B RPL15 RNF13 RBM28 CTNNA1 SLC23A2 XRCC5 ZBTB38 SIPA1L1 SLC9A9 WASF2 CUL1 RCAN2 MT-CO1 SNX29 PEAK1 ATG4C ANK2 MAG NTRK2 SCD5 SYNDIG1 ZNF654 SPATA22 R3HDM1 NBEA ATXN1 ZDHHC14 SMURF1 CBFA2T2 MPRIP ANLN GRAMD2B ICE1 ENOX1 MTREX MITF PIGN SESN1 CPEB1 CCNI KIAA0930 ETNK1 ARGLU1 UBE2K ILKAP AEBP2 YWHAQ CREBRF WDR41 PTN MEF2A CPSF6 DYM B3GAT1 CLDND1 XPO1 RAP1GDS1 UBE2D3 CECR2 CPEB4 RHOBTB3 SYT11 OSBPL1A SGK3 MAP3K7 CAPN7 SPTLC2 R3HDM2 CYP2J2 FAM135A GPR37 ZRANB3 CREB3L2 DPF3 CEP350 USP48 ARID2 ITSN2 DENND4A YWHAE SEC62 GCA GLDN PSPC1 PLA2G4C LRRC63 DYNC1I2 HNRNPU EPN2 SESTD1 GPSM2 TIMP2 TRAPPC8 SCFD1 PKN2 FAM177A1 IQGAP1 CLASP2 WDPCP LCORL RPS28 CRBN PSD3 PTPRK SECISBP2L ZNF302 ZNF506 DOP1A CAND1 ANKIB1 RALGAPA2 PSMD1 SLC20A2 ZFAND3 BCAS1 ANKRD36C OSBP2 RASA1 SPIRE1 AGO3 ZBTB16 ANKRD36 PRKCE C21orf91 TNRC6B APLP1 PLLP SLC39A11 MYO9B ARHGAP1 RPL13 CNOT1 MAGI2 SLC25A13 ST3GAL6 TMEM144 MEGF10 SLC38A2 TRIM13 NAPEPLD SGCE PHC2 MTX2 ZKSCAN1 DENND5A MIGA1 WDR7 ADIPOR2 CDK13 ZC3H13 MARK3 SPIN1 CDH2 ANO4 CTNNA3 CA2 DCAF10 PCCA CNNM2 ATE1 TNRC6A PIGC NKTR NCKAP1 PKP4 TNIK FOXN2 RAPGEF6 ZMYM2 SSBP2 DIPK1A PPM1H PON2 ZBTB35 GLG1 MOSPD2 ANKRD17 PCMTD1 PPM1K SMAD2 CASD1 MDM4 RAB1A TCF12 STXBP6 SUN2 CLIC4 CERS4 SEPTIN7 FTO IFT88 PDCD6IP PHKB ELAPOR2 CXXC5 ACBD6 PRKDC GOLM2 KCNMB4 RPS6KA2 TPD52 BACE1 CLIP4 NBEAL1 MAPK1 QKI PLPP1 SH3PXD2A RPL30 KAT6A ADAM10 NCKAP5 NDRG2 CTIF CTTNBP2 SLC35F5 TOP2B NIPBL AP2B1 TRAPPC12 LARP6 NAA25 ACTN4 HECW2 SFSWAP LRRC8B DBNDD2 ENAH ARID1A PSEN1 MYO1E SNCA NUCKS1 CYB5R4 MATN2 SELENOP UNC5B TAX1BP1 STRN GPATCH2L DCUN1D4 PDE4B SLTM WHRN PEBP1 ASPA NCOA7 STXBP5 JARID2 RHOU MYO6 GATM MAPK10 FKBP5 ADK GALNT13 PPA1 MBD5 SMARCAD1 BRD10 MYO9A WRN TOP1 XRRA1 LMTK1 SRGAP3 EP300 CHD7 ACSS2 STAU2 RBM39 CNOT4 STMN1 DOCK10 HTRA1 MORF4L1 RIF1 TXNIP MLH3 DIP2A CDH20 NDFIP1 UBE2G2 HEPN1 FAXDC2 TMEM235 ECPAS SLC13A3 NPHP3 N4BP2L2 PLEKHG3 PADI2 METTL15 PRTFDC1 LRP1B SPECC1 EDIL3 SOX10 HTT FYN MSH3 LRRC8D SPP1 AVL9 LRRC1 ELP4 BTBD9 GANC CRYBG3 UBE2H CIRBP MAP1B TMEM63A ZBTB20 NEK7 HMGN3 PPP2R5C HSPA1A CD47 SPATA13
Column: 41467_2024_47867_MOESM12_ESM.xlsx-CI-PD_oligo00-primerid; 41467_2024_47867_MOESM13_ESM.xlsx-nCI-PD_oligo00-primerid

Genes (1559): STXBP3 SEM1 TENT2 BCAS1 HIP1R CAPN3 BPTF ZXDC UBA6 CDC73 FBN1 CHN2 NKTR UTY RNF111 ARFGEF1 CCDC88A R3HDM1 CUX1 SSH2 C1GALT1 USP47 ANXA4 RFX7 YWHAE MBNL2 SH3PXD2A CYTH1 CEP192 ZFR RAB40B NTRK2 FGFR1OP2 TMEM87A MSI2 TSPAN5 AUTS2 PRP4K KIAA0930 SSBP2 UNC5C APPL2 TRPM7 NCOR2 LSM14A ARID2 DNM2 ASPA LRPPRC SHPRH DUSP16 JAK1 RHOU SMCHD1 CDC42BPA ATG4C PLEKHA1 MINDY2 NCOA7 NUBPL TMEFF1 PIK3C3 MNAT1 SCD5 ENO4 RBM33 NCOA2 LRRC1 PCSK6 NRDC ASB3 BDP1 GLTP ACYP2 PXK ZBED5 EMSY KLHL4 TRPS1 PTPDC1 TARS3 GREB1L RSRP1 CREBBP TTC3 STRN ROCK1 SLC13A3 GATM AK5 RUFY3 PCDH9 SHROOM4 DNM3 CCNY MTFR1 HTRA1 ELP2 ARHGEF7 GPBP1 MAL PTGES3 CORO2B ITGB8 VWA8 ACSL4 ENPP2 UBE3C ABHD17B SMURF1 TMEM117 UBN2 ARHGAP21 TMCC3 SLC35F5 NFAT5 KIF2A HBS1L KIAA1755 POU2F1 ACAP2 AFMID ARIH1 PPM1H WWOX LSAMP CAMK2D SFPQ MAP4K5 FRYL HIPK2 OPA1 USP15 ZCCHC7 DIXDC1 AGPAT4 TECPR2 CD46 PHACTR4 FIGN LSS MARK3 DPF3 ZNF483 SORCS2 TMEM98 IFT88 PHLPP1 SELENOP IMMP2L FOXO1 PSMD1 FARS2 COP1 MRPS5 LDLRAD4 BRAF ZBTB20 ARHGAP17 PLEKHH1 DNAJC1 MICAL3 NFKB1 HSD17B4 DIS3L2 ZNF518A RAD50 MAP3K2 RPTOR DOCK9 POLR2F CAST SFMBT2 DAAM2 BTBD7 RGL1 NCBP3 MACF1 NCOA6 CNKSR3 ZNF708 ADSS2 MYO6 GOLGB1 PTGDS REEP3 AFDN CCDC7 ATF6 PDS5B SOX10 MYO5A CAPN7 SPIRE1 SLC31A2 SCAPER POLK DDHD1 TBCK PWWP3A ZNF37A NRXN3 TAOK3 LRP1B ACBD6 REPS2 FTCDNL1 RNF13 MBNL1 HNRNPD SGK1 FOXN3 ERCC6L2 TUBA1A NCAM2 NXPE3 DNAJC6 FRMD4B PTPN13 PKN2 EPN2 WASHC5 DENND4A CEP85L PLD3 IQSEC1 TMEM135 ITPK1 SLC5A11 MTREX ZKSCAN1 TTC14 CYP27A1 GPR37 SLC38A2 PNPT1 MT-CO3 PPP3CA RETREG1 DCUN1D4 CCP110 PRR5L ETNK1 RNF144A MVB12B SYT9 NDUFAF6 CD55 PTMA SERPINI1 CASD1 PPP2R5E CNOT4 GLDN OSBP2 VPS13B ZNF721 BIN1 CCDC82 CLASP1 MBP SACS NFASC RHOBTB1 CACNA2D1 TTC7A CDKL1 ADGRL3 SON CDKAL1 KAT6A WAC CTDSPL2 SUN2 TMCC1 MAP7 KDM5A PHF14 AGO2 STK39 SLC4A8 GAB1 UGGT2 COLGALT2 MAP4K4 GALK2 NF1 PLPP1 PDE8A PPP2R2B FAR1 HDAC9 SNX29 TBL1X USP34 SEC14L5 ERBIN APPBP2 CALM2 ADGRB3 SRGAP3 VPS53 ZRANB2 CENPC TP53TG5 DENND5B UBE2E3 ASAP1 SEPTIN8 JAM3 CTTNBP2 HERC2 TMEM131 TMEM14B MED13 ZNF148 PUM3 VPS35L MT-ND3 ELAPOR2 ZHX2 MAGI2 AP3B1 CCDC91 TMTC4 VPS41 RGCC WDR70 RASGRF2 MT-CYB KTN1 SPAG9 APOLD1 GCLC NFIA ZNF644 PRKCA BABAM2 WDR20 FMNL2 EVA1C ASCC3 YLPM1 CTNNA3 TDRD3 SPECC1 TBC1D12 POGZ MAP3K7 UBE4B PDE4B ZNF704 BTRC DIPK1A PTPRK ADCY5 ABHD6 PAFAH1B1 MICU1 TTLL7 TOGARAM1 LIPA CUL3 UBE2K CNTN2 SRGAP1 LANCL1 TMTC2 TRIO GAREM1 HIVEP2 MAP4 ZEB2 ACER3 NKAIN2 WDR59 CEP170 ARMH4 ACSS2 IWS1 AKAP9 TMCC2 DNER MAP2K4 TTC17 SF1 XPO1 EZH1 CDC14B TBCD APC ATE1 ATF7IP ATP10B PRR14L RELCH RAP1GDS1 NAA25 UBE2E2 PPP1R21 CCDC122 USP48 C10orf90 GALNT13 SRSF11 PLD1 BACH2 SLC38A9 CAMKMT SYT11 RPRD2 SPATA6 ZNF292 PACS2 RASA1 CDK19 FRMD5 OPALIN VPS13D ADAM22 TULP4 ST3GAL5 TMEM260 R3HDM2 OSBPL1A ERBB4 RTN3 ITFG1 MPHOSPH8 PPFIA2 PPP2R5A AAK1 CTBP2 PIEZO2 CCDC144A KNOP1 MAPK10 LIFR CLDN11 CARNS1 ELMO1 PSD3 PRKACB TCF20 AKAP6 BNIP3L TAOK1 TSGA10 PPP6R2 LGR5 BOD1L1 QTMAN UBR2 SORT1 ALCAM STAG1 SLCO1A2 NSD1 NIPAL3 RYBP PTK2 GPBP1L1 ACSL3 ZBTB1 CDK13 WDFY2 QKI SNX9 TNIK RTN1 ZNF706 ATP6V0A1 ATRX MBOAT2 MKRN3 PTBP2 PLEKHM3 ADD3 FBXL17 MT-CO1 ELF2 PLD5 FGF1 LRRC4C TRIP11 FAF1 LARGE1 KAT2B KANSL1 DYNC1I2 WWP1 MT-ND4 UBE2B DYM FBXL20 DPYD KLF7 TOP1 KIAA0232 SIRT2 CDH19 SPPL3 LRCH3 MPDZ SNRNP70 MTSS1 AGFG1 CNDP1 CSNK1A1 NPC1 NAP1L4 RAB6A CERCAM CEP290 PRDM2 SLC23A2 KIAA1328 NCKAP1 DMD BCL2L1 RBM5 JAKMIP2 FAM120B SETD5 APLP1 NAV2 ANAPC16 PHYHIPL LAMA2 NASP FOLH1 HBP1 SLTM OGT ASTN2 SEPTIN2 THOC2 RNF216 ZNF462 MYO1E PTP4A2 SPG11 DLC1 TPPP SUGT1 SPTBN1 SOS1 SBF2 APP FBXL5 CPEB1 NR3C1 PAXBP1 HMGB1 OGA XRRA1 ST18 IFT80 LPGAT1 SECISBP2L LONP2 ZSWIM6 HHIP RFTN2 IBTK MYO9A HDAC4 MED13L GPATCH8 ANKRD36B SDCCAG8 TRAPPC10 ZDHHC17 ZNF365 RNPC3 CTIF ITCH RABGAP1 TRA2A ATL1 FAM135A TIAM2 DPYSL2 MAP2K5 EPS15 SLMAP KIF13B CEP350 PLP1 HMBOX1 ZHX3 HNRNPDL PCCA BAZ2B TAX1BP1 TCF4 RBL2 CSMD2 FHIT PBX1 RHOBTB3 EMC2 DSCAML1 EPB41L2 ZFAND3 ITSN2 PREX1 CLIP4 PDE7A KIF6 CLTC DDX17 APBB2 UBL3 ABCA2 DOCK4 MAT2A SMG6 PDE1C CERS4 THADA ZNF280D MEF2A MT-CO2 CLEC16A ZNF652 ATF7 ZNF536 RTTN NR2C2 HNRNPA2B1 NDRG1 SNX13 OTUD7A RILPL1 CDK18 TTL TPP2 SEPTIN7 FOXN2 ENAH CYLD AEBP2 ZNF608 NDUFA10 ANK3 BRWD1 CLK1 TRIM59 ATG2B GARNL3 ATP9B FCHSD2 SYNDIG1 KMT2E UGT8 RNF220 WIPF1 ATP11A ARIH2 TRAPPC12 MYO18A CLDND1 MEIS2 TANC2 DOP1A SIL1 KIF16B PRH1 KAT6B OTUD7B CNOT2 ROBO1 RAP1A MARCHF7 CADM2 KCNMB4 FXR1 PTPRA KIF21A ATXN1 ARHGEF10 FNBP1 RIN2 ALMS1 FTO GPI PUM2 LRRC8D PRMT2 TESK2 XRN1 C9orf85 ERMN ZDHHC11B CDK5RAP2 LRRC7 JAKMIP3 CLIP2 NALCN ZNF493 CAPZB SH3PXD2B PHACTR3 ARHGAP23 TNRC6C SMARCA5 FUT9 AKT3 RAB7A PTPRS NLGN1 DICER1 AMPD3 FAXDC2 GNB1 IGSF11 MLLT10 RASGRP3 THOC1 CNTNAP4 CDC42BPB TOM1L2 GATAD2B TRIM2 TOB2 PLPPR1 PRTFDC1 TMEFF2 EP300 NTM KANTR EPC1 KIAA0319L VTI1A TJP1 NFATC3 RBPJ SEMA3B PRKAR2A MTDH MAP4K3 MYRF NLK MYO9B TSPAN15 GATAD1 HERC1 CDH20 RSF1 ATXN2 EEA1 CCDC66 CRTC3 SLC22A23 PER3 TFCP2 NEMF PKP4 CAMK2N1 CSPP1 NPHP3 RAPGEF6 TMEM144 RB1 CYB5R4 LRBA IGF1R ATAD2B NUP214 ZFHX4 LUC7L3 C2CD5 FOXJ3 USP32 ATP2C1 PIP4K2A HIBCH MFF PLCL1 CLIC4 CHD9 ZDHHC21 U2SURP SH3D19 SESN1 CPLANE1 BRD10 SRCIN1 SENP7 ANKRD28 SPTLC2 SAMD4B CPQ CPEB4 SLC20A2 TMC7 DYNC1H1 ADAM10 WASF2 AOPEP CREB5 CTNNA1 DENND1A UBXN4 SLC25A27 MBTD1 SGK3 LCOR PPP2R2A RORA WDPCP C12orf76 MBD5 GRIA2 OCIAD1 B3GAT1 CHD7 PON2 HECTD1 SIPA1L3 NT5DC1 EPC2 MFSD6 FNIP1 ATP8A1 ITGA2 NEO1 DMXL1 TCF12 HYCC1 NFE2L2 CAMTA1 NECAB1 TCF25 MRTFA KDM2A SMARCC1 CECR2 SLF2 NEK7 TMEM123 DIP2A LRP4 GSK3B ANKIB1 FER ATP1B1 EHBP1 MEGF9 KDM4C TLN2 TRPC1 IRF2 COPA RERE SLAIN1 TJP2 NFIX PHKB SEMA4D NSD3 GPHN PHF20L1 SGCD KDM6A ADD1 CPNE2 ARB2A ST6GALNAC3 KLF13 SCARB2 SH3TC2 CBR4 SPECC1L PRKDC MIB1 GRIK4 BBS9 SOBP PCNX1 FAM53B MTX2 CMSS1 PIK3CB CLASP2 JMJD1C PRKCE MTCL2 ELAVL3 RNF130 FGFR2 HNRNPC SEMA6D HERC3 ELF1 HNRNPA3 KIZ CWF19L2 BTBD8 LCORL SLC9A9 STX16 SPOCK1 TMEM245 ARHGAP35 MTMR7 SRRM2 CLASRP MIGA1 MOB3B STXBP5 FAM13C ZNF397 IQGAP1 ZNF207 EFHD1 TPR DEPTOR GRB10 BLTP1 EHMT1 TNKS DLG2 SREBF2 COBL EIF4G3 BTBD3 SPP1 RIF1 PIBF1 GLG1 TLK2 ELP4 SEPTIN4 ANLN GRID1 PEX5L KMT2A FBXL7 ADNP RBMX CALD1 ANKRD17 CRADD WHRN PTPRJ DDX5 WDFY3 TIAL1 RAPGEF2 DNMT3A USP24 ENOX1 RAB11FIP4 ARMC8 TF MATN2 TUT4 CHD6 BCKDHB BICD1 MXI1 PPP1R12B IQCJ-SCHIP1 PPM1B BBS2 MAPRE2 MED27 ANKH TBC1D5 PADI2 DYRK1A PIAS1 ARHGEF37 GAB2 MOG EXOC6B ZNF638 SLC30A9 PHF3 CRYAB ANAPC5 XRCC5 DIP2C RAB3GAP1 DYNC1I1 COMMD1 RAB10 SH3RF1 GOLM2 VPS8 LPAR1 SNX1 ACTN4 HS3ST5 ZBTB44 TET2 MAPK6 RHBDD1 CHORDC1 MT-ATP6 TAF15 KLHL2 ERC1 MTURN SPOCK3 RPS6KA2 PPP4R3B TRIP12 ZFYVE16 GNAO1 KLHL32 ARHGEF2 SH3BP4 SPART ZNF146 ERBB3 ZMYND11 SNCA KMT5B CPM PRKN IL1RAPL1 ANKHD1 ADK ANKRD11 NEGR1 TRAPPC9 AK3 RBM26 COG5 RCOR3 GIGYF2 ABI2 PIK3C2B FNIP2 FAM171A1 RBM39 PPP1R12A CPSF6 UBE2R2 CUEDC1 ANK2 DYSF RNF38 TAFA5 FERMT2 TMEM63A RICTOR SETX NEK1 USP40 PI4KA SHTN1 PPFIBP2 KMT2C MLH3 FANCL ZMYM2 CPEB3 FNDC3A FNBP4 VAPA SLC12A2 PKD2 EXOC4 RFFL GAS7 PCM1 USP54 CDH13 CNNM2 HIBADH PIK3R1 NOVA1 HEPACAM PDE4D DOCK1 DDX46 PPFIBP1 LPP AMD1 SAMD12 ZDHHC20 SLC1A3 ANKRD36 TAF1D PEAK1 RAPGEF5 HDAC8 STOX2 PNISR FARP2 PLA2G4C TTC28 SH3GL3 ENOSF1 CTTN RC3H1 STARD13 ABCA8 AHI1 RBFOX2 HSP90AA1 WNK1 MGA PPP1R9A RABEP1 ARID1A ATXN10 MARCHF1 ATG7 DMTF1 FAM133B STK3 STRN3 BTBD9 INF2 SLC6A1 YPEL2 PSPC1 JAZF1 CCNH VRK2 EEIG1 INPP1 BCLAF1 ATP9A KIF5C FAM193A GNG7 ARGLU1 PSAP RPS6KA5 SPATS2L SSBP3 YTHDC1 AMBRA1 TMEM165 NCKAP5 YWHAQ NCAM1 PPP4R2 FBXW11 PCGF5 KANK1 ARAP2 GDAP1 SMARCA2 INVS KANSL1L ZFC3H1 STAU2 MAGI1 GSN ABL1 PALS1 KLHL3 SLC25A13 SVEP1 CHKA PWWP2A RUFY2 MAN1A2 NPAS3 FCHO1 FUT8 FUS ADAMTSL3 MPRIP ANKS1B TNRC6B PHF21A NBEA NCOR1 LRRTM3 SH3KBP1 NKX6-2 UBE2H MARCHF6 PLEKHG3 FBXO11 DST TASOR RDX ASXL1 ZZZ3 COL4A5 CDH2 RABGEF1 RALGAPA1 PSEN1 UBE2D3 TOP2B USP9X AGAP1 BCL2 TTLL11 SPEN ZC3H13 ANKRD13C FYN DOCK3 ASH1L DTNB NIPBL POLA1 MTUS1 TRIM33 NRF1 TANC1 KCNH8 SOS2 RFX3 SCFD2 RPAP2 CADM1 EVI5 UMAD1 STARD9 TRPC4AP SGMS1 NAPEPLD PSIP1 HECTD4 ANO4 TRMT11 ARMH3 FOXK2 ZNF532 MTMR2 ANKRD36C CTNND2 LAMP2 QDPR RBM6 SERINC5 PLXDC2 SCAF8 KLHL24 PHC2 CD47 HSPA12A PBRM1 KIAA1958 UPF3A PPM1K CNTNAP2 NFIB SLC35D2 JARID2 P2RX7 PPP1R16B LRP2 SNX30 COMMD10 PTPRD SEMA6A SLC24A2 TNPO1 BCAS3 TACC1 FAM168A HP1BP3 DLG1 STAG2 FA2H RAB2A AMER2 CEP97 SETD2 AGTPBP1 ADIPOR2 MAPKAP1 PPA2 DENND5A ACACA POC1B ZCCHC24 RTN4 CERT1 MITF PDE4DIP PAN3 TRRAP GRM3 GPRC5B LRRFIP2 AGO3 CDK17 C21orf91 OSBPL9 EDIL3 NDE1 SRPK2 AIG1 UBR5 ERI3 PPP2R2C PDS5A SLC39A11 GTF2I CPEB2 ARID5B SENP6 CHD2 PCMTD2 DDX6 SPATA13 N4BP2L2 KAZN SLC22A15 PIGU NDRG2 RAD51B SPIN1 SIK3 USP31 ZBTB16 MAPK8 FOXP1 PHIP SIK2 GOLGA4 SF3B1 RFC1 NPEPPS PAK2 LRP6 GPM6B GRID2 WWP2 WDR7 SYNJ2 RALGAPA2 ECPAS REV3L DNAJB2 ATM SLC44A1 FUBP1 SASH1 ITPKB PDCD6IP RALGPS1 PALM2AKAP2 UBE3A RECK BTAF1 MEGF10 LUC7L2 ARNT2 KIF1B PTPN4 ZNF451 INSR TBC1D22A VPS13C ZNF609 MDM4 UBR1 HOOK3 MTMR10 SMAD2 NBAS LRRC8B RB1CC1 CAMSAP2 DGKD RNF169 UBR3 HERC4 DAPK2 DRC8 SVIP ZNF407 GNAQ ANKRD12 PDZD2 PPP2R3A KIDINS220 MEIS1 CDYL TLE4 MT-ND2 CBFA2T2 TIAM1 CBFB DOCK10 AVL9 SGIP1 MICU3 TRIM9 NUFIP2 KIRREL3 MKLN1 ARHGAP5 FAM124A NSMCE2 SEC31A MGAT5 LRRC63 TMEM184B RPS6KC1 H2AC6 HNRNPU HUWE1 ATP11B SKIC3 DPYSL5 ARFGEF3 ELL2 VPS54 CDK6 KRIT1 PRRC2B LDB3 TCP11L2 ARID4B ADARB2 SLCO3A1 L3MBTL4 DIP2B METTL15 HIP1 FEZ1 MLLT3 NAV1 ENOX2 PTPN11 ILKAP ZNF91 KIF13A FKBP5 CLMN ANKRD44 AFF4 MAG SUMF1 PHC3 FOXO3 FAM107B PRUNE2 PPP6R3 STXBP6 BICRAL SIPA1L1 NAALADL2 DOCK5 NINJ2 CCSER2 NDFIP1 PRRG1 DPP6 WDR33 ZBTB38 KLC1 SHB DNAAF9 TTBK2 DNAJB6 CD22 CDC42SE2 NBEAL1 NCOA1 SGCE DYNC1LI2 TIMP2 BMERB1 PREPL LYST LMTK1 KCNJ2 TFEB FTH1 IKZF2 RBM25 PPP2R5C TTYH2 MAPT EEPD1 SRRM1 GNAI1 CYP7B1 APBA1 SRSF5 CNP TPD52 SCAF11 MAN2A1 BBX ENDOD1 CHCHD3 TNRC6A ZDHHC14 TBL1XR1 HECW2 ATG13 ARID1B PCMTD1 MICU2 RALGDS FAM13B PICALM REV1 SUPT3H ATOSA MDN1 ZC3H6 RSRC1 CRYBG3 MYCBP2 PLAAT3 SMG1 MOBP NAP1L1 CUL5 SESTD1 RABGAP1L PDE1A AUH PLLP LIMCH1 TBCA SCD SFSWAP MFAP3L PUM1 URI1 PAPOLA BIRC6 PRRC2C VMP1 CYRIB WSB1 SPIDR CREBRF GPSM2 USP33 EP400 CA2 SMC5 CUL1 TRIM44 ARHGAP22 PHLDB1 NT5C2 GPR137C RAB30 MYO1D ZMYND8 SND1 MON2 UVRAG RCAN2 NUCKS1 FAM222A PSME4
Column: 41467_2024_47867_MOESM12_ESM.xlsx-CI-PD_oligo03-primerid

Paper: PMC11059185 (part 2 of 6)
